Paper: PMC10829537
Source: Rummagene, which extracts columns of genes from supplementary tables. Genes are given as human symbols even where the study used another organism, and not in the table's order.

Column: CP-026-D3CP05476D-s001.pdf-0-S3
Genes (8): HTR1E, RPS13, RPS15, RPS16, RPS17, RPS19, RPS20, RPS5
